Paper: PMC6195672
Source: Rummagene, which extracts columns of genes from supplementary tables. Genes are given as human symbols even where the study used another organism, and not in the table's order.

Column: v1.xml-Table_1-Protein_Symbol
Genes (31): APOC1 CALML3 FAM25C RTN4 UBA52 APOA2 TMSB4X SCN2A CSTB PPIA DBI PVALB MIF ALB PTMS HMGB1 CRABP1 SUMO2 CALM1 ATOX1 SEM1 B2M TMSB10 HSPE1 HNRNPK FLG FABP5 S100A4 S100A10 FKBP1A S100A6

Column: v1.xml-Table_2-Unnamed_1
Genes (17): S100A10 FAM25C HSPE1 FLG CSTB MIF APOA2 TMSB4X HNRNPK APOC1 SCN2A ALB FKBP1A HMGB1 ATOX1 DBI S100A6
